Paper: PMC10516045
Source: Rummagene, which extracts columns of genes from supplementary tables. Genes are given as human symbols even where the study used another organism, and not in the table's order.

Column: media-2.xlsx-Index-Index_of_Supplementary_Tables_ST1-18
Caption: found associations with single nucleotide polymorphisms (SNPs) within or near genes that metabolize caffeine (**Supplementary Table 1**)
Genes (13): CADM1, CD82, CRYBG1, DENND2B, IL24, KLF6, MMP11, RECK, SDCBP, ST13, ST14, ST18, ST7

Column: media-2.xlsx-ST1_Prior_Coffee_GWAS-Unnamed_10
Caption: found associations with single nucleotide polymorphisms (SNPs) within or near genes that metabolize caffeine (**Supplementary Table 1**)
Genes (80): ABCG2, ADCY2, ADD1, ADORA2A, AHR, AKAP6, ALDH2, ATXN2, BDNF, C17orf58, CACNA2D2, CBX1, CCDC33, CENPW, CLK3, CUX2, CYP11A1, CYP1A1, CYP1A2, CYP26A1, CYP2A6, DENND1B, DOCK3, EBAG9, EDC3, EFCAB5, ELAVL2, EYA2, FES, FOXO3, FTO, GCKR, GOLGA6C, HACD2, HECTD4, HLA-DQA2, HYDIN, ISLR, LINGO1, LOC124905962, LRRC27, MC4R, MEF2C, MLXIPL, NCAM1, NRG4, OR8U8, PCMTD2, PDE1C, PDSS2, PKHD1, POR, POU3F2, PPCDC, PPP1R3B, PRH1, PTPN9, PTPRJ, RAI1, REEP3, RORA, RPP25, RPS15A, RSPO2, SAMHD1, SCAMP2, SEC16B, SLC44A4, SPRN, STRA6, TBC1D21, TET2, TLCD4-RWDD3, TMEM18, UBL7, ULK3, UPB1, XRN1, ZC3H4, ZMYND8

Column: media-2.xlsx-ST4_metaGWAS_23andMe_UKB_Cor-Unnamed_9
Caption: found associations with single nucleotide polymorphisms (SNPs) within or near genes that metabolize caffeine (**Supplementary Table 1**)
Genes (86): ABCG2, ADCY2, AGR3, AHR, ALKAL2, ARID3B, AS3MT, BAZ1B, BCL7B, BDNF, BIRC6, BTRC, CACNA2D2, CADM2, CCDC146, CCDC33, CCNJ, CENPW, COMMD4, COPZ2, COX5A, CSK, CYP11A1, CYP1A1, CYP2A6, CYP2B6, EDC3, ENSA, EXOC6B, FTO, FURIN, GADD45G, GCKR, GGT5, GOLGA6C, GOLGA6D, GPN1, ISLR, JADE2, LOXL1, MARK2, MC4R, MDH2, MED13, MEF2C, MGMT, MLXIPL, MPI, MYT1, NCAM1, OR5M8, PCMTD2, PEX6, POR, POU3F2, PPCDC, PRMT2IP, PWWP2B, RAI1, RANGAP1, RELN, RORA, RSPO2, RSPO3, SAMHD1, SCAMP5, SCAPER, SEC16B, SEMA7A, SETDB1, SNRPD3, SPRN, SRRM3, STOML1, STRA6, TBC1D21, TET2, TFAP2B, TMEM160, TMEM18, TRIM8, UBE2Q2, ULK3, UPB1, USP28, ZMYND8

Column: media-2.xlsx-metaGWAS_23andMe_and_UKB_lead-Nearest_Gene
Caption: found associations with single nucleotide polymorphisms (SNPs) within or near genes that metabolize caffeine (**Supplementary Table 1**)
Genes (45): ABCG2, ADCY2, AHR, AS3MT, BDNF, BIRC6, CACNA2D2, CADM2, CCDC33, CTSS, CYP11A1, CYP1A1, CYP2A6, EDC3, EXOC6B, FTO, FURIN, GGT5, LOXL1, MARK2, MLXIPL, MPI, NCAM1, PCMTD2, PEMT, PEX6, POR, PPCDC, PRMT2IP, PWWP2B, RBX1, RSPO2, SAMHD1, SCAMP5, SCAPER, SEMA7A, SNRPD3, SREBF1, STOML1, STRA6, TMEM160, UBE2Q2, ULK3, UPB1, ZMYND8

Column: media-2.xlsx-ST7_MAGMA-Supplementary_Table_7_Bonferroni-significant_results_p_2_66E-06_of_MAGMA_gene-based_association_analyses_for_the_23andMe_univariate_GWAS_of_coffee_intake; media-2.xlsx-ST7_MAGMA-Unnamed_9
Caption: found associations with single nucleotide polymorphisms (SNPs) within or near genes that metabolize caffeine (**Supplementary Table 1**)
Genes (29): ADORA2A, AHR, CCDC33, CERS2, COX5A, CPLX3, CSK, CTSS, CYP11A1, CYP1A2, FAM219B, GGT5, GOLPH3L, GUCD1, ISLR, LMAN1L, MDH2, MPI, PCMTD2, PPCDC, RPP25, SCAMP2, SCAMP5, SEMA7A, SETDB1, STRA6, STYXL1, ULK3, UPB1

Column: media-2.xlsx-ST8_H-MAGMA-Supplementary_Table_8_Bonferroni-significant_results_p_9_52E-07_of_H-MAGMA_of_gene-based_association_analyses_for_the_23andMe_univariate_GWAS_of_coffee_intake; media-2.xlsx-ST8_H-MAGMA-Unnamed_9
Caption: found associations with single nucleotide polymorphisms (SNPs) within or near genes that metabolize caffeine (**Supplementary Table 1**)
Genes (76): ADAMTSL4, ADORA2A, AGR2, AGR3, AHR, ANXA9, APH1A, ARID3B, ARNT, BZW2, CA14, CCDC33, CCL26, CERS2, CLK3, COX5A, CPLX3, CSK, CSPG4, CTSK, CTSS, CYP11A1, CYP1A1, CYP1A2, DDT, DDTL, EDC3, ENSA, FAM110C, FAM219B, GGT1, GGT5, GOLGA6A, GOLGA6C, GOLGA6D, GOLPH3L, GSTT2B, H4C15, HIP1, HORMAD1, INSYN1, ISLR, LMAN1L, LOXL1, MCL1, MDH2, MINDY1, MPI, NEO1, PML, POM121C, PPCDC, PRMT2IP, PRPF3, PTPN9, RHBDD2, RPP25, SCAMP2, SCAMP5, SEMA7A, SETDB1, SH3YL1, SNRPD3, SPDYE5, SPECC1L, SRRM3, STOML1, STRA6, STYXL1, SUSD2, TMEM120A, TRIM73, TSPAN13, TTC12, UBL7, ULK3

Column: media-2.xlsx-ST7_2_metaGWAS_MAGMA-Bonferroni-significant_results_p_2_66E-06_of_gene-based_association_analyses_MAGMA_for_the_metaGWAS_of_coffee_consumption; media-2.xlsx-ST7_2_metaGWAS_MAGMA-Unnamed_9
Caption: found associations with single nucleotide polymorphisms (SNPs) within or near genes that metabolize caffeine (**Supplementary Table 1**)
Genes (123): ADORA2A, AGBL4, AHR, ANXA9, ARFGAP2, ARID3B, ARNT, AS3MT, ATPAF2, AUTS2, BAG6, BAZ1B, BDNF, CABIN1, CACNA2D2, CADM2, CALN1, CCDC33, CERS2, CLK3, COMMD4, COPZ2, COX5A, CPLX3, CSK, CSKMT, CSTPP1, CTSK, CTSS, CYP11A1, CYP1A1, CYP1A2, CYP2A6, DOCK3, DRC3, DRD2, DRG2, EDC3, EGLN2, ELAVL4, ENSA, EXOC6B, EYA2, FAM219B, FES, FTO, FURIN, GCAT, GCKR, GFRA1, GGT5, GID4, GNMT, GOLGA6A, GOLGA6C, GOLPH3L, GUCD1, HEMK1, HORMAD1, IMP3, ISL2, ISLR, LMAN1L, LRRC25, MAN2C1, MARK2, MCL1, MDH2, MEF2C, MLXIPL, MPI, MRPL33, NCAM1, NEIL1, NEU1, OR5AR1, OR5M10, PABPC4, PCMTD2, PEX6, POR, PPCDC, PRMT2IP, PRMT5, PTPN9, RAB4B, RAI1, RANGAP1, RBKS, RCOR2, RPP25, SAMHD1, SCAMP2, SCAMP5, SEMA7A, SETDB1, SIN3A, SKAP1, SLC35D3, SLC44A4, SNUPN, SPATA31H1, SPECC1L, SREBF1, SRRM3, STOML1, STRA6, STYXL1, SUSD2, TAS2R42, TBL2, TET2, TLDC2, TMEM266, TOM1L2, UBL7, ULK3, UPB1, UQCC3, XKR6, ZC3H4, ZMYND8, ZNF512

Column: media-2.xlsx-ST9_S-PrediXcan-Unnamed_1
Caption: found associations with single nucleotide polymorphisms (SNPs) within or near genes that metabolize caffeine (**Supplementary Table 1**)
Genes (15): ATF6B, FAM219B, HAUS4, IGDCC4, LYPD8, MAN2C1, MPI, NEIL2, NOTCH4, POM121C, SCAMP2, SCAMP5, SNUPN, SUGP1, TMEM120A

Column: media-2.xlsx-ST10_MultiXcan-Unnamed_1
Caption: found associations with single nucleotide polymorphisms (SNPs) within or near genes that metabolize caffeine (**Supplementary Table 1**)
Genes (35): ADORA2A, AGR3, ARID3B, BZW2, CIMAP1C, CLK3, COMMD4, COX5A, CPLX3, CSK, CYP11A1, CYP1A1, EDC3, FAM219B, FBXO28, GOLGA6C, HORMAD1, ISLR, ISLR2, LMAN1L, MC4R, MDH2, MPI, NEIL1, PRRC2A, PTPN9, RPP25, SCAMP2, SCAMP5, SEMA7A, STYXL1, TMEM120A, TSPAN13, UBL7, ULK3

Column: media-2.xlsx-ST8_2_Meta_H-MAGMA-Unnamed_9
Caption: found associations with single nucleotide polymorphisms (SNPs) within or near genes that metabolize caffeine (**Supplementary Table 1**)
Genes (296): ABHD16A, ADAMTSL4, ADORA2A, AGR2, AGR3, AHR, ANGPT1, ANKK1, ANXA9, APEH, APH1A, ARID3B, ARNT, ASTN1, ATPAF2, AUTS2, BABAM2, BAZ1B, BCL7B, BCO2, BLK, BORCS7, BSN, BZW2, C1orf54, C20orf204, C6orf132, CA14, CABIN1, CACNA2D2, CALN1, CBX1, CCDC144A, CCDC33, CCDC34, CCDC97, CCL24, CCL26, CD276, CDHR4, CDK5RAP3, CENPW, CERS2, CGREF1, CIMAP1C, CISH, CLDN23, CLK3, COMMD4, COPS3, COQ8B, COX5A, CPLX3, CPLX4, CRTC3, CSK, CSPG4, CTSK, CTSS, CTXND2, CXXC4, CYB561D2, CYP11A1, CYP1A1, CYP1A2, CYP2A6, CYP2A7, CYP2B6, CYP2F1, DDT, DDTL, DDX39B, DEFB103A, DEFB104A, DNAJC30, DOCK10, DRC3, DRD2, DRG2, DSN1, DYSF, EDC3, EFCAB13, EIF2S3B, EIF3E, ENSA, EVPLL, EXOC6B, FADS1, FADS2, FAM110C, FAM167A, FAM219B, FCGBP, FCGR1A, FES, FOSL2, FURIN, FZD9, GANAB, GATA4, GCAT, GCKR, GGT1, GGT5, GID4, GNAI2, GNMT, GOLGA6A, GOLGA6C, GOLGA6D, GOLPH3L, GPANK1, GRP, GSTT2B, GTF3C2, GUCD1, H2BC18, H3C13, H4C15, HCN4, HEMK1, HIP1, HNRNPUL1, HORMAD1, HOXB5, HOXB6, HOXB8, HYAL2, IBSP, IFT172, IL18, IMP3, INCENP, INSYN1, IRX3, ISL2, ISLR, KHK, KPNB1, L3MBTL2, LMAN1, LMAN1L, LOXL1, LRRC72, LY6G5C, MACF1, MAN2C1, MARK2, MCL1, MDH2, MED9, MINDY1, MLXIPL, MMS22L, MPI, MRM2, MRPL33, MRPS21, MYO15A, MYT1, NCAM1, NCOA3, NEIL1, NEO1, NFE2L1, NFKBIL1, NKAIN4, NNMT, NOLC1, NPEPPS, NRBP1, NRG4, NT5C1A, NT5M, NUMBL, OR4C15, OR4C6, OR4S2, OR5AP2, OR5AR1, OR5L1, OR5M11, OR5M3, OR5M8, OR5W2, OTUD7B, PACSIN3, PCMTD2, PEX6, PKHD1, PLD6, PLET1, PML, POM121, POM121C, POMZP3, POR, POU3F2, PPCDC, PPIE, PPM1G, PPP2R5D, PRAG1, PRMT2IP, PRPF3, PRR23D1, PRR23D2, PRRC2A, PRUNE1, PTBP2, PTCRA, PTPN9, PTS, RAI1, RANGAP1, RASSF1, RBKS, RBM6, RBX1, REC114, RGS19, RHBDD2, RPGRIP1L, RPL7L1, RPP25, RPRD2, SCAMP2, SCAMP5, SCAPER, SEC11C, SEMA7A, SETDB1, SFXN2, SH3YL1, SIN3A, SKAP1, SLC2A10, SLC30A3, SLC35F6, SLC38A3, SLC3A2, SLC44A4, SNRPA, SNRPD3, SNUPN, SNX17, SP2, SPATA31H1, SPDYE5, SPECC1L, SPTBN4, SREBF1, SRRM3, STOML1, STRA6, STX1A, STYXL1, SUSD2, SV2A, TARS2, TBC1D21, TBC1D28, TBL2, TFAP2B, TLCD4-RWDD3, TMEM120A, TMEM161B, TMEM266, TNRC6B, TOM1L2, TOP3A, TPO, TRIM50, TRIM73, TRIM74, TSPAN13, TTC12, TUT1, TVP23B, TYW1B, UBE2Q2, UBL7, ULK3, UPB1, VPS37D, VPS45, VPS50, XKR6, XPNPEP3, YWHAG, ZMYND10, ZMYND8, ZNF512, ZNF546, ZNF780B

Column: media-2.xlsx-ST11_Gene-Based_Overlap-Supplementary_Table_11_Convergence_of_genes_identified_in_23andMe_across_methods
Caption: found associations with single nucleotide polymorphisms (SNPs) within or near genes that metabolize caffeine (**Supplementary Table 1**)
Genes (94): ADAMTSL4, ADORA2A, AGR2, AGR3, AHR, ANXA9, APH1A, ARID3B, ARNT, ATF6B, BZW2, CA14, CCDC33, CCL26, CERS2, CIMAP1C, CLK3, COMMD4, COX5A, CPLX3, CSK, CSPG4, CTSK, CTSS, CYP11A1, CYP1A1, CYP1A2, DDT, DDTL, EDC3, ENSA, FAM110C, FAM219B, FBXO28, GGT1, GGT5, GOLGA6A, GOLGA6C, GOLGA6D, GOLPH3L, GSTT2B, GUCD1, H4C15, HAUS4, HIP1, HORMAD1, IGDCC4, INSYN1, ISLR, ISLR2, LMAN1L, LOXL1, MAN2C1, MC4R, MCL1, MDH2, MINDY1, MPI, NEIL1, NEIL2, NEO1, NOTCH4, PCMTD2, PML, POM121C, PPCDC, PRMT2IP, PRPF3, PRRC2A, PTPN9, RHBDD2, RPP25, SCAMP2, SCAMP5, SEMA7A, SETDB1, SH3YL1, SNRPD3, SNUPN, SPDYE5, SPECC1L, SRRM3, STOML1, STRA6, STYXL1, SUGP1, SUSD2, TMEM120A, TRIM73, TSPAN13, TTC12, UBL7, ULK3, UPB1

Column: media-2.xlsx-ST9_2_Meta_MultiXcan-Unnamed_1
Caption: found associations with single nucleotide polymorphisms (SNPs) within or near genes that metabolize caffeine (**Supplementary Table 1**)
Genes (157): ABHD11, ACTMAP, ADORA2A, AGR3, AKT2, ALKAL2, ANKMY2, ANXA9, ARID3B, ARL3, ARNT, ATF6B, BABAM2, BAZ1B, BCL7B, BMP8A, BZW2, CABIN1, CASTOR2, CCDC146, CCL24, CDC42SE1, CDHR4, CDK5RAP3, CEACAM21, CEACAM4, CERS2, CIMAP1C, CISH, CLK3, CNPY3, COMMD4, COPZ2, COX5A, CPLX3, CSK, CSPG4, CSTPP1, CTSK, CTSS, CYP11A1, CYP1A1, CYP1A2, CYP2A6, CYP2A7, DDAH2, DDB2, DRC3, DRG2, EDC3, EGLN2, ENSA, ENY2, ERICH4, ETFA, FAM219B, FBXO22, FBXW10, FES, FLII, FNDC4, FTO, FURIN, GCKR, GGT5, GNMT, GOLGA6C, GOLPH3L, GPN1, HNRNPUL1, HORMAD1, IMP3, INA, INTS12, ISLR, ISLR2, IST1, KCNK3, LMAN1L, LOXL1, MC4R, MCL1, MDH2, MED9, MINDY1, MLXIPL, MPI, MYO15A, NCAM1, NDUFAF4, NEIL1, NFE2L1, NPTN, NSUN5, NT5C2, NUMBL, OST4, PCMTD2, PEX6, PKD1L3, PML, POM121C, POR, PPA2, PPCDC, PPP2R5D, PRMT2IP, PRR4, PRRC2A, PRRT1, PSMD4, PTPN9, RAI1, RBKS, RHBDD2, RHBDL2, RPP25, SCAMP2, SCAMP5, SCNM1, SEMA7A, SETDB1, SGSM3, SIN3A, SKAP1, SLC25A17, SMCR8, SNUPN, SNX17, SP6, SPATA31H1, SPDYE16, SPDYE5, SPECC1L, SREBF1, SRRM3, STRA6, STYXL1, SUPT7L, SUSD2, TAS2R43, TBX21, TET2, TFAP2B, TMEM120A, TMEM214, TMEM266, TOM1L2, TRIM50, TRIM73, TSPAN13, UBE2Q2, UBL7, UCN, ULK3, VPS37D, YIPF4
